Paper: PMC9000134 (part 3 of 4)
Source: Rummagene, which extracts columns of genes from supplementary tables. Genes are given as human symbols even where the study used another organism, and not in the table's order.

Column: pcbi.1010013.s005.xlsx-B_Lit-SI_ppi_classifications-Gene_2; pcbi.1010013.s009.xlsx-B_Lit-SI_Illumina_expr_diff-Gene_2; pcbi.1010013.s009.xlsx-D_Lit-SI_Fantom5_expr_diff-Gene_2; pcbi.1010013.s008.xlsx-B_Lit-SI_GEO_expr_diff-Gene_2; pcbi.1010013.s001.xlsx-B_Lit-SI-Gene_2; and 2 more
Caption: in Y2H-SI and 66% of PPIs in Lit-SI are considered to be weak interactions (**S5 Data**)  PPI classifications.(A) Y2H-SI. (B) Lit-SI.(XLSX)  Click here for additional data file
Genes (2333): A2M, ABCD1, ABCG5, ABI1, ABI2, ABI3, ABL2, ABRAXAS1, ABTB1, ACD, ACKR3, ACTB, ACTC1, ACTG1, ACTL6A, ACTN1, ACTN2, ACTN3, ACTR1A, ACTR1B, ACTR2, ACTR3, ACTR5, ACTR6, ACVR1B, ACVR2B, ADAP1, ADORA1, ADORA2A, ADRA1A, ADRA1B, ADRA2A, ADRB1, ADRB2, ADRM1, AFF1, AFF3, AGER, AGO1, AGO3, AGTR1, AHR, AHSP, AIFM1, AK6, AKR7A2, AKT1, ALDH2, ALDOC, ALOXE3, AMFR, ANAPC1, ANAPC10, ANAPC11, ANAPC13, ANAPC2, ANAPC4, ANAPC5, ANAPC7, ANKS3, ANXA2, AP1G1, AP1G2, AP1M1, AP1S1, AP1S3, AP2A2, AP2B1, AP2M1, AP3M1, AP4M1, AP4S1, APAF1, APC, APH1A, APLNR, APLP2, APPL1, AQP1, AQP9, ARAF, ARCN1, ARF1, ARF4, ARF5, ARFGEF2, ARFIP1, ARFIP2, ARHGAP15, ARHGAP45, ARHGDIA, ARHGEF11, ARHGEF12, ARHGEF6, ARHGEF7, ARID1A, ARID1B, ARIH1, ARIH2, ARL15, ARL2, ARL2BP, ARL3, ARL6, ARNT, ARPC1A, ARPC1B, ARPC2, ARPC3, ARPC4, ARPC5, ARPC5L, ARRB1, ARRB2, ARTN, ASAP1, ASAP2, ASCL1, ASF1A, ASF1B, ASH2L, ASPA, ATF1, ATF2, ATF3, ATF4, ATF5, ATF7, ATG12, ATG13, ATG16L1, ATG16L2, ATG4A, ATG4B, ATG7, ATL2, ATOX1, ATP1A1, ATP5F1A, ATP5F1C, ATP5F1D, ATP5IF1, ATP5MF, ATP5PD, ATP5PF, ATP5PO, ATP6V1F, ATP6V1G1, ATP6V1G2, ATP8B1, ATXN1, AURKA, AURKC, AVPR1A, AXIN1, AXIN2, AZI2, AZIN1, AZIN2, B2M, BABAM2, BACH2, BAD, BAG1, BAG4, BAG6, BAIAP2, BAK1, BANF1, BARD1, BATF, BAX, BBS1, BBS2, BBS4, BBS5, BBS7, BBS9, BCAR3, BCAS2, BCKDHB, BCL2, BCL2A1, BCL2L1, BCL2L10, BCL2L11, BCL2L2, BCL6, BCL9, BCOR, BCORL1, BECN1, BFAR, BFSP2, BID, BIN1, BIRC2, BIRC3, BIRC5, BIRC7, BMP1, BMP2, BMPR1A, BMX, BNIP3, BOLA3, BOP1, BRAF, BRK1, BROX, BTBD1, BTBD2, BTBD9, BTG1, BTG2, BTK, BTRC, BUB1B, BUD13, BYSL, C1QB, C1QC, C1QL1, C1QTNF9, C1S, C3, CAB39, CABIN1, CACNA1C, CACNA1I, CALB1, CALCOCO2, CALCRL, CALML3, CAMK2A, CAMK2B, CAMK2G, CAMSAP2, CAND1, CAP2, CAPNS1, CAPZA1, CASC3, CASP1, CASP10, CASP3, CASP9, CAST, CATSPER1, CAVIN1, CAVIN3, CBFB, CBL, CBR1, CBX1, CBX3, CBX4, CCL11, CCL13, CCL16, CCL17, CCL2, CCL20, CCL21, CCL24, CCL5, CCNA2, CCNB1, CCNB2, CCNC, CCND1, CCND2, CCND3, CCNE1, CCNE2, CCNH, CCNI, CCNK, CCNT1, CCNT2, CCR1, CCR4, CCR5, CCS, CCT2, CCT3, CCT4, CCT5, CCT7, CCT8, CD180, CD200R1, CD226, CD2AP, CD48, CD74, CD80, CD86, CDC16, CDC20, CDC20B, CDC23, CDC25C, CDC26, CDC27, CDC34, CDC37, CDC37L1, CDC42, CDC50A, CDC5L, CDC6, CDC7, CDCA2, CDH1, CDH2, CDK1, CDK11B, CDK12, CDK13, CDK14, CDK2, CDK3, CDK4, CDK5, CDK6, CDK7, CDK8, CDK9, CDKN1A, CDKN1B, CDKN1C, CDKN2B, CDKN2C, CDKN2D, CDKN3, CDT1, CEACAM1, CEBPA, CEBPB, CEBPG, CENPC, CENPX, CEP152, CEP192, CFAP36, CFB, CFI, CFL1, CFL2, CFLAR, CGA, CHAMP1, CHD3, CHFR, CHM, CHML, CHMP2A, CHMP2B, CHMP4B, CHN2, CHRAC1, CHRFAM7A, CHRM5, CHRNB2, CHUK, CKM, CKS1B, CKS2, CLEC1A, CLGN, CLIP1, CLK2, CLK3, CLOCK, CLTC, CNKSR1, CNNM1, CNNM2, CNNM3, CNNM4, CNOT2, CNOT3, CNOT6, CNOT6L, CNOT8, CNR1, CNR2, COL4A2, COL5A1, COPB1, COPS2, COPS3, COPS4, COPS6, COPS7A, COPS7B, COPS8, COPZ1, CORO1B, COX4I1, COX5A, COX6A1, COX6B1, COX6C, CPSF2, CREB1, CREB3, CREB5, CRH, CRK, CRKL, CRMP1, CRNKL1, CRY1, CRY2, CRYAA, CRYAB, CRYBB1, CRYBB2, CRYBB3, CRYGC, CSE1L, CSF1, CSF2RB, CSK, CSNK1A1, CSNK2B, CTBP2, CTNNA1, CTNNA3, CTNNB1, CTPS1, CTTN, CUL1, CUL2, CUL3, CUL4A, CUL4B, CUL5, CUL7, CXCL11, CXCL2, CXCL6, CXCL8, CXCL9, CXCR3, CXCR4, CXCR5, CYFIP1, CYFIP2, CYSLTR2, CYTH2, CYTH3, DAAM1, DAPK1, DARS1, DAXX, DAZ1, DBN1, DCAF8, DCP1A, DCP2, DCTN1, DCUN1D1, DCUN1D2, DCUN1D3, DDB1, DDB2, DDX1, DDX17, DDX39B, DDX3X, DDX5, DDX6, DEPDC5, DES, DFFB, DHH, DHRSX, DHX16, DHX38, DIABLO, DIAPH1, DICER1, DIS3, DIS3L, DIXDC1, DKK1, DLAT, DMWD, DNAAF11, DNAJA4, DNAJC11, DNAL1, DNAL4, DNM2, DNMBP, DNMT1, DOCK1, DOCK3, DPF1, DPF2, DPYSL2, DR1, DRAP1, DRAXIN, DRD2, DROSHA, DSG1, DSN1, DSTN, DUSP16, DUSP4, DVL2, DVL3, DYNC1I2, DYNC2I1, DYNC2I2, DYNLL1, DYNLL2, DYNLRB1, DYNLT2B, DYNLT3, DYRK4, DZIP3, E2F4, E2F5, E2F6, EBNA1BP2, ECH1, EDN1, EDNRA, EEA1, EED, EEF1A2, EEF1B2, EEF1D, EFEMP2, EFNA1, EFNA5, EFS, EFTUD2, EGF, EGFR, EHBP1, EHMT1, EIF1AX, EIF2AK2, EIF2B2, EIF2B4, EIF2B5, EIF2S1, EIF2S2, EIF2S3, EIF3A, EIF3C, EIF3CL, EIF3E, EIF3F, EIF3G, EIF3H, EIF3I, EIF3K, EIF3L, EIF3M, EIF4A1, EIF4A3, EIF4E, EIF4E2, EIF4EBP1, EIF4EBP3, EIF4G1, EIF4G2, EIF4G3, ELAVL1, ELL2, ELOB, ELOC, ELP1, EP300, EP400, EPAS1, EPHA2, EPHA4, EPHA7, EPHB4, EPOR, EPRS1, ERBB2, ERBB3, ERBIN, ERCC2, ERCC3, ERCC4, ERGIC1, ERRFI1, ESR2, ESRRA, ESRRG, ESYT2, ESYT3, ETF1, ETFA, ETFB, EXOC8, EXOSC1, EXOSC10, EXOSC2, EXOSC3, EXOSC4, EXOSC5, EXOSC6, EXOSC7, EXOSC8, EXOSC9, EYA2, EZH1, EZH2, EZR, F2, F2R, F3, FADD, FAM20A, FANCI, FANCM, FARSA, FAS, FBL, FBN1, FBP1, FBXL14, FBXL2, FBXL20, FBXL5, FBXO17, FBXO2, FBXO6, FBXW11, FBXW2, FCGR2B, FCGR2C, FCGRT, FCHO2, FGB, FGF1, FGF10, FGF2, FGFR1, FGFR1OP2, FGFR2, FGG, FGR, FHL1, FHL2, FHL3, FIGLA, FKBP6, FLCN, FLNA, FLRT3, FLT1, FLT4, FNTA, FOS, FOSB, FOSL2, FOXC2, FOXD2, FOXD4L1, FOXK1, FOXK2, FOXM1, FOXO4, FOXP1, FOXP2, FOXP3, FOXP4, FRAT1, FRK, FYCO1, FYN, FZD4, FZD6, FZD7, FZR1, GABARAP, GABARAPL1, GABARAPL2, GABBR1, GABPA, GABPB1, GALR1, GAN, GAR1, GATAD2B, GCKR, GDF5, GDI1, GDI2, GEMIN7, GET3, GFAP, GFI1, GGA1, GGA2, GGA3, GH1, GIMAP7, GINS1, GINS2, GINS4, GIPR, GJB2, GLRX3, GLRX5, GMNN, GMPPB, GNA13, GNAI1, GNAI2, GNAI3, GNAQ, GNB1, GNB2, GNB3, GNB4, GORASP2, GP1BB, GP5, GP9, GPANK1, GPN2, GPN3, GPR37, GPS1, GRB10, GRB14, GRB2, GRK3, GSC2, GSPT1, GSTA2, GSTM2, GSTM3, GSTM5, GTF2A1, GTF2A2, GTF2B, GTF2E1, GTF2E2, GTF2F1, GTF2H1, GTF2H2, GTF2H2C_2, GTF2H3, GTF2H4, GUCY1A1, H2AC17, H2BC10, H2BC11, H2BC13, H2BC5, H3-3B, H3-4, H3C12, H3C13, HAND2, HAT1, HBA2, HBB, HBD, HBE1, HBG1, HBG2, HBM, HBQ1, HBZ, HCK, HDAC1, HDAC2, HDAC3, HELLS, HEXA, HEXIM2, HFE, HGF, HHIP, HIC2, HIF1A, HIRA, HJURP, HJV, HLA-A, HLA-B, HLA-C, HLA-DMB, HLA-DOA, HLA-DOB, HLA-DQA1, HLA-DRA, HLA-DRB1, HLA-E, HLA-F, HLA-G, HNF1A, HNRNPA2B1, HNRNPA3, HNRNPC, HNRNPCL1, HNRNPF, HOMER1, HOMER3, HOOK3, HOXA1, HOXB5, HOXB9, HOXC13, HOXC5, HOXC8, HOXC9, HPRT1, HRAS, HSF2, HSP90AA1, HSP90AB1, HSPA1A, HSPA1L, HSPA2, HSPA4L, HSPA5, HSPA6, HSPA8, HSPA9, HSPB1, HSPB6, HSPB8, HSPBP1, HSPH1, HTR1A, HTR2A, HTR2C, HTR3A, HUS1, HYOU1, ICAM1, ID2, ID3, ID4, IDH3G, IFIT1, IFIT1B, IFIT2, IFIT3, IFNA13, IFNGR1, IFT27, IFT52, IFT74, IFT81, IGBP1, IGF1, IGFBP4, IHH, IKBKG, IKZF3, IKZF5, IL10, IL10RB, IL12B, IL13, IL15, IL18, IL1B, IL1R1, IL1R2, IL20RB, IL22RA1, IL23A, IL2RA, IL2RB, IL33, IL4, IL4R, IL5RA, IL6R, IL6ST, IL7R, ILF3, ILK, IMPA2, INCENP, INIP, INO80, INO80B, INPP5B, INSC, INSR, INTS11, INTS3, IPO13, IQGAP2, IQGAP3, IQSEC1, IRAK1, IRAK2, IRAK4, IRF8, IRF9, IRX6, ISG15, ISL1, ISL2, ITGA4, ITGA6, ITGAV, ITGAX, ITGB1, ITGB1BP1, ITGB3, ITSN1, JAK1, JAM2, JARID2, JUN, JUNB, JUND, JUP, KANK2, KARS1, KAT2A, KAT5, KATNA1, KATNB1, KBTBD2, KBTBD4, KBTBD6, KBTBD8, KCNA1, KCNA10, KCND2, KCNIP1, KCNJ16, KCNJ2, KCNJ5, KCTD10, KCTD15, KDM1A, KDM2B, KDR, KEAP1, KHDRBS3, KIF23, KIF2A, KIF3A, KIF3B, KIR2DL2, KIR2DS1, KIR2DS4, KIR2DS5, KIR3DL1, KIR3DS1, KIT, KLC4, KLF15, KLHL11, KLHL12, KLHL13, KLHL15, KLHL17, KLHL18, KLHL2, KLHL21, KLHL22, KLHL23, KLHL24, KLHL25, KLHL26, KLHL28, KLHL36, KLHL7, KLHL8, KLHL9, KLRC1, KLRD1, KLRK1, KMT2A, KMT2C, KMT2D, KNL1, KPNA1, KPNA2, KPNA3, KPNA5, KRT1, KRT13, KRT14, KRT15, KRT18, KRT19, KRT2, KRT20, KRT28, KRT3, KRT31, KRT33B, KRT34, KRT38, KRT4, KRT40, KRT5, KRT6A, KRT6B, KRT6C, KRT71, KRT72, KRT73, KRT74, KRT75, KRT76, KRT77, KRT78, KRT79, KRT8, KRT80, KRT81, KRT82, KRT83, KRT85, KRT86, KSR1, L3MBTL3, LAGE3, LAMTOR1, LAMTOR2, LAMTOR3, LAMTOR4, LAMTOR5, LATS1, LATS2, LCK, LCP2, LDB1, LDB2, LDHA, LDLR, LEF1, LEMD3, LGR4, LIF, LILRB1, LILRB2, LIMK1, LIMS1, LIN28B, LIN52, LIN7B, LIN7C, LIN9, LMNB1, LMNB2, LMO2, LMO3, LMO4, LPAR3, LPXN, LRCH1, LRCH2, LRPAP1, LRRC4C, LRRC8A, LRRK2, LSAMP, LSM1, LSM2, LSM3, LSM4, LSM5, LSM6, LSM7, LTBP2, LTBR, LY96, LYN, LYRM4, MACROH2A1, MAD2L1, MAD2L1BP, MAD2L2, MAF, MAGOH, MAGOHB, MALT1, MAML1, MAOB, MAP1LC3A, MAP1LC3B, MAP1LC3B2, MAP1LC3C, MAP2K1, MAP2K2, MAP2K3, MAP2K4, MAP2K5, MAP2K6, MAP3K1, MAP3K14, MAP3K2, MAP3K6, MAPK1, MAPK11, MAPK14, MAPK3, MAPK7, MAPK8, MAPK9, MAPKAPK3, MAPKAPK5, MAPRE2, MAPRE3, MARK4, MAST4, MAT1A, MAT2A, MATK, MAX, MBD2, MBP, MCCC1, MCFD2, MCL1, MCM2, MCM3, MCM4, MCM5, MCM6, MCM7, MCTS1, MDM2, MED14, MEF2C, MEF2D, MEN1, MET, METTL1, METTL14, METTL5, MFN2, MICAL1, MICAL3, MICALL1, MICALL2, MID1, MID2, MIER2, MIF4GD, MKI67, MLH1, MLKL, MLLT1, MLLT10, MLLT3, MLLT6, MLST8, MNAT1, MNT, MOB1A, MOB1B, MOB2, MORF4L1, MORF4L2, MOS, MPHOSPH6, MPHOSPH8, MPP7, MPZL2, MRPL11, MRPL15, MRPL18, MRPL28, MRPL44, MRPS18B, MSH2, MSH4, MSH6, MSN, MST1, MTA1, MTM1, MTMR6, MTMR7, MTMR9, MTNR1A, MTNR1B, MTOR, MUS81, MXD1, MXD4, MYBPC2, MYC, MYCN, MYD88, MYH9, MYL12A, MYL6, MYL6B, MYLK, MYO10, MYO19, MYO1B, MYO1E, MYO5B, MYO5C, MYOM2, NAA10, NAA15, NAA50, NAE1, NAP1L1, NAP1L2, NAP1L4, NAPA, NAPB, NCAPH, NCBP2, NCF1, NCF2, NCF4, NCK1, NCK2, NCKAP1, NCOA1, NCOA2, NCOA3, NCOR1, NCR3, NDC80, NDE1, NDUFA5, NDUFA6, NDUFA7, NDUFA9, NDUFS1, NDUFS2, NDUFS3, NDUFS4, NDUFS6, NDUFS7, NDUFS8, NDUFV2, NDUFV3, NECTIN1, NECTIN2, NECTIN3, NECTIN4, NEDD8, NEDD9, NEFL, NEFM, NEGR1, NEK11, NEK5, NEK6, NEK7, NELFCD, NEUROG3, NFE2L2, NFKB1, NFKB2, NFKBIA, NFKBIB, NFKBIE, NFRKB, NFS1, NFYB, NFYC, NGF, NGFR, NHEJ1, NHERF1, NIPSNAP1, NKX2-4, NLRP2, NME1, NME2, NME4, NME7, NOM1, NONO, NOP10, NOP56, NOP58, NPC2, NPLOC4, NPM2, NPRL2, NR0B1, NR1D1, NR1H2, NR1H3, NR1H4, NR1I2, NRBP1, NSL1, NSMCE3, NTF4, NTN1, NTNG1, NTNG2, NUBPL, NUCLEOLIN, NUDT21, NUFIP1, NUMA1, NUP133, NUP153, NUP50, NUP58, NUP62, NUP98, NUTF2, NXF1, NXT1, NXT2, OAZ2, OCRL, ODC1, OGT, ORAI1, ORC1, ORC2, ORC3, ORC4, ORC5, OSBP, OSGEP, OTUB1, OVOL2, OXCT2, OXSR1, P4HB, PABPC1, PACSIN1, PACSIN2, PAFAH1B2, PAK1, PAK2, PAK4, PAK5, PAK6, PAM16, PAN3, PARD3, PARD6B, PATJ, PAX3, PBX1, PBX2, PBX4, PCBD2, PCBP1, PCBP2, PCCA, PCGF2, PCGF3, PCGF5, PCGF6, PCLAF, PCNA, PCOLCE, PCSK9, PDCD1, PDCD1LG2, PDCD4, PDCD6, PDE6D, PDGFB, PDGFRB, PDHB, PDHX, PDIA3, PDIA6, PDK2, PDK3, PDLIM5, PDPK1, PEA15, PELO, PEX3, PEX6, PF4, PFDN1, PFDN2, PFKFB1, PFKM, PFN1, PGAM2, PGBD1, PGRMC1, PI4KB, PIDD1, PIH1D1, PIK3C3, PIK3CA, PIK3CB, PIK3CD, PIK3R1, PIK3R2, PIK3R3, PIK3R4, PITX1, PKD1, PKIA, PKMYT1, PKNOX1, PLAUR, PLCG1, PLCG2, PLK1, PLXNB1, PLXNB2, PLXND1, PMF1, PMS1, PMS2, PNO1, PNRC1, POGZ, POLD1, POLD2, POLD4, POLE, POLE4, POLG, POLR1A, POLR1C, POLR1F, POLR2A, POLR2B, POLR2C, POLR2D, POLR2E, POLR2H, POLR2J, POP1, POP5, POP7, POT1, POU5F1, PPARA, PPIE, PPIH, PPME1, PPP1CA, PPP1CB, PPP1CC, PPP1R10, PPP1R12B, PPP1R12C, PPP1R13B, PPP1R13L, PPP1R15A, PPP1R15B, PPP1R16A, PPP1R2, PPP1R2B, PPP1R2C, PPP1R3B, PPP1R7, PPP1R8, PPP1R9A, PPP1R9B, PPP2CA, PPP2CB, PPP2R1A, PPP2R1B, PPP2R2A, PPP2R2D, PPP2R3A, PPP2R3B, PPP2R5A, PPP2R5B, PPP2R5D, PPP2R5E, PPP3CA, PPP3R1, PPP4C, PPP5C, PPP6C, PRDM14, PRDX3, PRDX4, PRELID1, PRELID3B, PRIM1, PRIM2, PRKAA1, PRKAA2, PRKAB1, PRKAB2, PRKACB, PRKAG1, PRKAR1A, PRKAR1B, PRKAR2A, PRKAR2B, PRKCB, PRKCE, PRKCG, PRKCI, PRKCQ, PRKCZ, PRKDC, PRKN, PRKRA, PRKX, PRMT5, PRMT8, PRPF19, PRPF3, PRPF31, PRPF38A, PRPF6, PRPF8, PRPH, PRPS1, PRPS2, PRPSAP2, PSD, PSEN1, PSENEN, PSIP1, PSMA1, PSMA2, PSMA3, PSMA4, PSMA5, PSMA6, PSMA7, PSMB1, PSMB2, PSMB3, PSMB4, PSMB5, PSMB7, PSMB8, PSMB9, PSMC1, PSMC2, PSMC3, PSMC3IP, PSMC4, PSMC5, PSMC6, PSMD1, PSMD10, PSMD11, PSMD12, PSMD13, PSMD2, PSMD3, PSMD4, PSMD6, PSMD7, PSMD8, PSME1, PTGES3, PTH, PTHLH, PTK2, PTK2B, PTP4A1, PTP4A2, PTP4A3, PTPN12, PTPRN, PTPRZ1, PVR, PXN, PYCARD, PYGB, PYGL, PYM1, QRSL1, RAB10, RAB11A, RAB11B, RAB11FIP2, RAB12, RAB13, RAB14, RAB18, RAB1A, RAB1B, RAB22A, RAB25, RAB27A, RAB27B, RAB31, RAB35, RAB39A, RAB3A, RAB3B, RAB3D, RAB3IL1, RAB4A, RAB4B, RAB5B, RAB5C, RAB6A, RAB7A, RAB8A, RAB8B, RAB9A, RABEP1, RABGGTA, RABIF, RAC1, RAC2, RAD1, RAD18, RAD21, RAD23A, RAD23B, RAD51, RAD51B, RAD51C, RAD51D, RAET1E, RAET1G, RAF1, RAI14, RALA, RALB, RALGDS, RAMP2, RAN, RANBP9, RANGAP1, RAP1B, RAP1GAP, RAP1GDS1, RARA, RARG, RARS1, RASA1, RASD1, RASSF1, RASSF3, RASSF5, RB1, RBBP4, RBBP5, RBBP7, RBCK1, RBFOX1, RBFOX2, RBM17, RBM3, RBM47, RBM8A, RBMX, RBMY1A1, RBPJ, RBX1, RCOR1, RCOR2, RCOR3, REL, RELA, RELB, REN, RERE, REV1, RFC2, RFC3, RFC4, RFC5, RFXAP, RGL1, RGL3, RGMB, RGS14, RGS17, RHOA, RHOJ, RHOXF2, RIGI, RILP, RILPL1, RILPL2, RING1, RIPK3, RMI2, RNASEH2A, RND1, RNF11, RNF111, RNF114, RNF115, RNF125, RNF126, RNF138, RNF144A, RNF166, RNF167, RNF19B, RNF2, RNF25, RNF26, RNF31, RNF8, RNH1, RNMT, RNPS1, RP2, RPA1, RPA2, RPA3, RPAP3, RPF2, RPGR, RPGRIP1, RPH3AL, RPLP1, RPN1, RPP14, RPP25L, RPP38, RPRD1A, RPS14, RPS21, RPS3A, RPS6KA2, RPS6KA3, RPS6KA4, RPTOR, RRAGA, RRAGC, RRAGD, RRM1, RRP1, RSPO1, RUFY1, RUFY2, RUNX1, RUVBL2, RXRA, RXRG, RYBP, S100A1, S100A13, S100A14, S100A2, S100A3, S100A4, S100A6, S100A7A, S100A8, S100A9, S100B, S100P, S100Z, SAG, SAMD1, SAMHD1, SAP30, SAT1, SCAND1, SCMH1, SCNN1B, SCNN1G, SCRIB, SDHA, SEC13, SEC23A, SEC24C, SEC24D, SEMA4A, SEMA7A, SENP1, SENP2, SEPTIN1, SEPTIN10, SEPTIN11, SEPTIN12, SEPTIN2, SEPTIN3, SEPTIN5, SEPTIN6, SEPTIN7, SEPTIN8, SEPTIN9, SERGEF, SETD1A, SETD1B, SF1, SF3A1, SF3A2, SF3B1, SF3B2, SF3B4, SFMBT1, SFMBT2, SFN, SFPQ, SGTA, SH2D1B, SH2D3C, SH2D4A, SH3D19, SH3GL1, SH3GL2, SH3GL3, SH3GLB2, SH3KBP1, SHC1, SHLD3, SHMT2, SHQ1, SIKE1, SIRPG, SIX1, SKA1, SKA2, SKA3, SKI, SKIL, SKP1, SKP2, SLBP, SLC15A3, SLC3A2, SLC9A1, SLIT2, SLMAP, SLU7, SMAD1, SMAD2, SMAD3, SMAD4, SMAD6, SMARCA4, SMARCA5, SMARCAL1, SMARCC1, SMARCC2, SMARCD1, SMARCD2, SMARCE1, SMC1A, SMC4, SMG8, SMN2, SMU1, SMURF2, SNAI2, SNAP23, SNAP25, SNAP29, SND1, SNF8, SNIP1, SNRNP200, SNRNP40, SNRNP70, SNRPA1, SNRPD1, SNRPD2, SNRPD3, SNRPE, SNRPF, SNRPG, SNRPN, SNTB2, SNU13, SNW1, SNX1, SNX2, SNX33, SNX4, SNX6, SNX7, SOCS1, SOCS4, SOCS6, SOCS7, SORT1, SOX10, SP1, SP3, SP4, SPAG9, SPATA13, SPC24, SPC25, SPSB2, SPSB4, SPTAN1, SPTLC1, SQSTM1, SRC, SREBF1, SRGAP1, SRGAP3, SRP14, SRPK2, SRPK3, SRPRB, SRRT, SRSF1, SRSF3, SRSF4, SRXN1, SSBP3, SSRP1, SSTR2, STAM, STAMBP, STAT2, STAT3, STIM2, STIP1, STK11, STK24, STK25, STK26, STK3, STK38, STK38L, STK39, STK40, STOML1, STON2, STRADA, STRADB, STRAP, STRN, STRN3, STRN4, STUB1, STX11, STX12, STX16, STX17, STX1A, STX1B, STX3, STX4, STX6, STX7, STX8, STXBP1, STXBP2, SULT1A1, SULT1B1, SULT2B1, SUMO1, SUMO2, SUMO3, SUPT4H1, SUPT5H, SUV39H1, SUZ12, SYK, SYNCRIP, SYTL4, SYTL5, TAB1, TADA2A, TAF1, TAF13, TAF4, TAF5, TAF6, TAF6L, TAF7, TAF8, TAF9, TAF9B, TAOK1, TAP2, TARS1, TARS2, TBC1D5, TBK1, TBKBP1, TBL1XR1, TBP, TBPL1, TBX15, TBX6, TCF12, TCF3, TCF4, TCF7, TCF7L2, TCP1, TEAD1, TEAD3, TEAD4, TECPR1, TEK, TEN1, TERF1, TERF2, TES, TFDP1, TFDP2, TFE3, TFRC, TGFA, TGFB1, TGFB3, TGFBR1, TIAL1, TIGIT, TIMM10, TIMP1, TIMP2, TIPRL, TJP2, TLE1, TLR1, TLR2, TLR4, TLR6, TLX1, TLX3, TMED2, TNFAIP1, TNFRSF10A, TNFRSF10B, TNFRSF11B, TNFRSF13B, TNFRSF14, TNFRSF1A, TNFRSF1B, TNFSF14, TNFSF4, TNIP1, TNK2, TNKS, TNKS2, TNNI1, TNNI3, TNNT1, TNNT2, TNPO1, TNRC6A, TOB1, TOB2, TOM1L1, TOP3A, TP53, TP53BP2, TP53RK, TP63, TP73, TPCN1, TPM2, TPM3, TPM4, TPX2, TRA2B, TRADD, TRAF1, TRAF2, TRAF5, TRAF6, TRAPPC1, TRAPPC3, TRAPPC4, TRAPPC5, TRAPPC6B, TRIL, TRIM17, TRIM2, TRIM23, TRIM24, TRIM28, TRIM32, TRIM38, TRIM39, TRIM41, TRIM50, TRIP6, TRMT112, TRMT61A, TRPC1, TSG101, TSNAX, TTC7B, TTC8, TTR, TUBA1A, TUBA1B, TUBA1C, TUBA4A, TUBAL3, TUBB, TUBB1, TUBB2A, TUBB3, TUBG1, TUBGCP2, TUBGCP5, TWIST1, TWIST2, TXN, TXNDC5, TXNIP, TXNL4A, TYK2, U2AF1, U2AF2, UACA, UBA1, UBA2, UBA3, UBA7, UBB, UBC, UBD, UBE2A, UBE2D1, UBE2D2, UBE2D3, UBE2D4, UBE2E1, UBE2E2, UBE2E3, UBE2G2, UBE2H, UBE2I, UBE2J2, UBE2K, UBE2L3, UBE2L6, UBE2M, UBE2N, UBE2U, UBE2W, UBE2Z, UBL4A, UBQLN1, UBQLN2, UBQLN4, UBTD1, UBXN2B, UCHL5, UFM1, UHRF1, UIMC1, ULBP3, ULK1, UNC119, UNC119B, UPF2, UPF3A, UPF3B, UQCR10, UQCRB, UQCRC1, UQCRFS1, UQCRQ, USF2, USH1C, USP17L2, USP5, USP7, UTP15, VAMP1, VAMP2, VAMP3, VAMP4, VAMP5, VAMP7, VAMP8, VAPA, VAV1, VAV2, VAV3, VBP1, VCP, VDAC1, VDAC3, VDR, VEGFA, VENTX, VEZF1, VGLL1, VGLL4, VHL, VIM, VPS25, VPS26A, VPS33A, VPS35, VPS36, VPS4B, VPS72, VRK1, VRK2, VTA1, VTI1A, VTI1B, WAS, WASF1, WASL, WDR20, WDR24, WDR43, WDR48, WDR5, WDR59, WDR82, WDR83, WNK1, WNK4, WNT3A, WWTR1, XAB2, XCL1, XCL2, XIAP, XPC, XPO1, XPO7, XPOT, XRCC1, XRCC2, XRCC3, XRCC4, XRCC6, YAF2, YAP1, YBX3, YES1, YWHAB, YWHAE, YWHAG, YWHAH, YWHAQ, YWHAZ, ZBTB12, ZBTB16, ZBTB17, ZBTB2, ZBTB24, ZBTB25, ZBTB26, ZBTB4, ZBTB43, ZBTB48, ZBTB49, ZBTB7B, ZBTB8A, ZBTB9, ZCCHC8, ZFP41, ZHX1, ZIC1, ZIM2, ZKSCAN1, ZKSCAN3, ZKSCAN4, ZKSCAN7, ZKSCAN8, ZNF114, ZNF121, ZNF124, ZNF138, ZNF143, ZNF16, ZNF165, ZNF17, ZNF197, ZNF202, ZNF232, ZNF24, ZNF263, ZNF264, ZNF275, ZNF276, ZNF286A, ZNF3, ZNF319, ZNF35, ZNF394, ZNF408, ZNF410, ZNF417, ZNF420, ZNF438, ZNF445, ZNF446, ZNF449, ZNF48, ZNF496, ZNF497, ZNF524, ZNF526, ZNF547, ZNF552, ZNF564, ZNF572, ZNF575, ZNF578, ZNF580, ZNF581, ZNF623, ZNF629, ZNF648, ZNF696, ZNF710, ZNF76, ZNF764, ZNF774, ZNF792, ZNF835, ZNF837, ZNRF1, ZNRF2, ZSCAN12, ZSCAN16, ZSCAN21, ZSCAN22, ZSCAN23, ZSCAN32, ZXDA, ZYX

Column: pcbi.1010013.s002.xlsx-A_Y2H-SI_comMut_edgotypes-gene
Caption: As a result, we obtained 348 disease mutations and 1,080 common mutations in Y2H-SI (**S2A and S2B Data**)  Edgetic PPI disruptions and mutation edgotypes.(A) Common mutations in Y2H-SI. (B) Disease mutations in Y2H-SI. (C) Common mutations in Lit-SI. (D) Disease mutations in Lit-SI.(XLSX)  Click here for additional data file
Genes (497): ABI3, ACOT12, ACTN2, ACTN3, ACY3, AFF4, AIMP1, AKR7A2, AKR7A3, ANKRD55, ANKS1A, ANKS4B, ANKS6, APPL1, AQP1, AQP6, ARIH2, ARL16, ARNT2, ASB13, ASB15, ASPSCR1, ATF4, ATF5, ATG4B, ATP6V1G1, AZIN2, BAIAP2L1, BANF2, BCL2A1, BCL2L10, BCL6, BFAR, BFSP2, BIRC2, BIRC7, BNIP3, BOLA1, BTBD1, BTBD2, BYSL, C1QTNF6, CAMK2B, CAMK2D, CAP2, CARD10, CARD9, CASP9, CAVIN3, CBFA2T3, CDC16, CDC23, CDK18, CDKN1A, CDKN1B, CHFR, CHMP6, CHRAC1, CKMT1B, CLEC17A, CLEC1A, CLEC2A, CLK3, CLOCK, CNKSR1, CRTC2, CRX, CRYBB2, CRYBB3, CTIF, CTNNA3, DDX39A, DDX56, DEF6, DES, DFFA, DNAL4, DPYSL5, DR1, DRC9, DUSP16, EBF2, EED, EEF1B2, EFS, EIF3F, ELL2, EPAS1, EPC1, ESRRB, EXOSC5, EYA1, EZH2, FARSB, FBLIM1, FBP1, FBXL5, FBXO2, FBXO4, FBXO6, FERD3L, FFAR2, FGD2, FHL2, FIGLA, FMR1, FOXD2, FOXH1, FSD2, GABPB2, GATAD2A, GEMIN6, GFAP, GJB2, GLMN, GLRX3, GPANK1, GPN2, GPSM2, GRAP2, GSC2, GSTA2, GSTA5, GSTM3, GSTM4, GSTM5, GTF2E1, H2BC13, H3-5, HBQ1, HESX1, HGS, HIC2, HNRNPCL1, HNRNPCL2, HOMER3, HOXB9, HOXC5, HOXC9, HOXD4, HSPA1A, HSPA1B, HSPA1L, HSPA2, HSPA6, HUS1, ID1, ID3, IFIT1B, IFIT2, IFIT3, IFT27, IL16, IMPA2, INSC, IRAK4, IRX6, ISG15, ISL1, ISX, KANK2, KCNA10, KCNA3, KCNJ15, KLF1, KLHL38, KRR1, KRT1, KRT16, KRT19, KRT2, KRT20, KRT24, KRT25, KRT26, KRT27, KRT28, KRT3, KRT31, KRT32, KRT33B, KRT34, KRT35, KRT36, KRT37, KRT38, KRT39, KRT4, KRT40, KRT5, KRT6A, KRT6B, KRT6C, KRT71, KRT72, KRT73, KRT74, KRT75, KRT76, KRT77, KRT78, KRT79, KRT80, KRT81, KRT82, KRT83, KRT86, LAGE3, LHX1, LHX4, LIG4, LMNB2, LPAR3, LRSAM1, MAD1L1, MAPK6, MEIG1, MEOX1, MEOX2, MICALL2, MID2, MIP, MLPH, MOS, MPP7, MSX2, MTA1, MTMR6, MTMR7, MYRIP, NAP1L1, NCF2, NEUROG3, NKX1-2, NKX3-1, NME7, NOB1, NOTO, NPAS2, NPM2, NR0B2, NR5A1, NRIP1, NUFIP1, NUP58, NUP62, OPRM1, OSGEP, OTP, OTUB1, OVOL2, PACSIN1, PACSIN2, PACSIN3, PARD6B, PARVG, PATZ1, PBX1, PCSK5, PDCD6, PDHX, PDLIM7, PELO, PER1, PER2, PEX3, PGAM2, PGBD1, PGGT1B, PIK3CD, PIK3R3, PITX1, PLEKHG4, PMF1, PNO1, POLE, POLE2, POLE4, POLR1C, POM121, POU6F2, PPARG, PPIL1, PPP1CB, PPP1R13B, PPP1R3B, PRDM14, PRDM6, PRIM1, PRKAA2, PRKAG3, PRKAR1B, PRKRA, PROP1, PSMB1, PSMB4, PSMC3, PSMD9, PXN, PYGB, RAB19, RAB3D, RABEP1, RABGGTA, RAD23A, RAMAC, RARG, RARS1, RASAL3, RASSF1, RBAK, RBM47, RBPMS, RBSN, RGL3, RGS14, RHOXF2, RING1, RNF125, RNF126, RNF138, RNF144A, RNF181, RNF25, RNMT, RPA1, RPH3A, RPH3AL, RPP30, RPS14, RXRB, S100A3, S100A7, S100A7A, S100Z, SEC23A, SEC23B, SEC24D, SERGEF, SFMBT2, SH2B1, SH2D4A, SH3D19, SH3RF1, SHD, SIM1, SKA1, SKA3, SLA, SLC7A11, SNAP29, SNRPA, SNX18, SORBS3, SRSF4, SRSF9, STRN, STRN3, STX11, STX16, STX1A, STX2, STX8, STXBP5L, SULT1B1, SULT1C3, SULT2A1, SYTL1, SYTL4, SYTL5, TARS1, TARS3, TAX1BP1, TBX15, TBX22, TBX6, TCF21, TCF24, TCF3, TCF7L2, TEAD3, TEAD4, TECPR1, TERB2, TINF2, TNIP1, TNNT1, TNPO2, TRAF1, TRAF3, TRAPPC5, TRIB3, TRIM10, TRIM17, TRIM31, TRIM38, TRIM41, TRIM5, TRIM69, TRIP13, TSG101, TSNARE1, TSPYL1, TXK, UBA2, UBA7, UBE2J2, USP18, UVRAG, VAV3, VDR, VENTX, VGLL1, VPS25, VPS26B, WDR4, WWTR1, XIAP, XRCC2, XRCC4, YY1, ZBTB1, ZBTB10, ZBTB12, ZBTB24, ZBTB25, ZBTB32, ZBTB4, ZBTB42, ZBTB47, ZBTB48, ZBTB49, ZBTB5, ZBTB9, ZFP91, ZIM2, ZKSCAN3, ZKSCAN4, ZKSCAN7, ZKSCAN8, ZNF165, ZNF175, ZNF18, ZNF19, ZNF202, ZNF24, ZNF260, ZNF263, ZNF264, ZNF276, ZNF286A, ZNF317, ZNF319, ZNF329, ZNF343, ZNF345, ZNF35, ZNF394, ZNF396, ZNF426, ZNF438, ZNF446, ZNF473, ZNF48, ZNF485, ZNF497, ZNF526, ZNF547, ZNF552, ZNF572, ZNF578, ZNF580, ZNF629, ZNF639, ZNF648, ZNF655, ZNF668, ZNF69, ZNF71, ZNF710, ZNF76, ZNF765, ZNF768, ZNF774, ZNF792, ZNF835, ZNF837, ZNF85, ZNRF1, ZSCAN12, ZSCAN22, ZSCAN25, ZSCAN29, ZSCAN30, ZSCAN32, ZSCAN5B, ZXDC
